Paper: PMC7647984 (part 6 of 6)
Gene lists read by software from the paper's tables and supplementary files (Rummagene). Names were converted to human gene symbols, whatever the organism studied; row order is not kept.

Column: 13238_2020_740_MOESM2_ESM.xlsx-Kidney-Gene
Caption: Supplementary material 2 (XLSX 1913 kb)
Genes (789): SPATA22 COCH PON3 PPBP SLC30A2 DGKG SULT1B1 CD80 STEAP4 HCRTR1 B3GNT4 LYZL6 SVOP GRIN1 SYT4 SDS CACNB2 TAF4B LRTM1 MUC6 IGSF10 FGF22 ERN1 CALN1 ZSCAN10 APBA2 ADGRD1 WSCD1 PRAM1 GRM5 CHRNB2 LIPE MEOX1 SEZ6 SLC1A2 CIMAP1A FITM1 RIMBP2 ADIPOQ CELF3 GREM2 CNNM1 PITX2 RLN3 GLYATL1B MTMR7 GRIA2 PYGM CADM2 LRRC52 TESMIN XG DGKA THPO GRXCR2 TUBB3 NDRG4 CXCR1 NNAT CYP21A2 SYT13 ELAVL4 TTLL10 NCAM1 LMTK1 PDE2A CIDEC CATSPERT MPP3 RAB39B LHB ODAD2 PIGZ SST PAEP NTN5 ZCWPW1 TSKS ADAD2 ZNF541 BPIFB4 DNAJC5B ANKRD29 CHRNA5 CLSTN3 TSPYL2 CHD5 BTD AFF2 PEG3 ATP2B3 ORC1 HES2 DOCK3 SCG5 HPSE TM4SF5 SPATA18 MYH2 SLC35G2 GALNT9 FCN2 GRIK4 CSMD2 NR5A1 NXPH4 PABPC5 LHX6 MADCAM1 B3GAT1 ERICH6B TMEM233 MRAP CHODL PCBP3 KLHDC8A TRIM66 SHISAL1 CPLX1 PDZD7 C1QTNF4 CACNA1H VNN2 INSYN2A UNC80 GML PTPRN2 BAIAP3 CTNNA2 ADGRA1 SRCIN1 CYP11B2 NEIL2 SNX31 GAL GSTM5 JCAD SLC25A34 KNDC1 ROBO1 PLA2G1B WNT7A GALNT15 MRC1 CNGA3 SECTM1 TCERG1L PLCH2 TSPO2 MIS18A CDH18 ATP4A ZNF711 CAPN13 CA10 PF4 DEUP1 LRRC38 CPT1B SCN3B CPNE7 CBLN3 HSD3B1 MANEAL GPR135 AARD FOXF2 ST18 WDR86 ADAMTS13 BIRC7 CACNB1 UNC79 VWA5B2 GGN MFSD2B GDF6 ZAR1 PNMA6A PDIA2 CASKIN1 SNAP25 RAB3B SLC51A H4C5 AP3B2 AVPI1 WNK2 MLNR HSD3B2 GCKR ATP8B3 HMCN1 EPHX1 TNNI2 KCNG3 SLC25A18 STX1B SLC28A2 ISL1 RPH3AL SLC8A2 ADAM18 GCK MORC1 LOXL4 FCAR PCSK4 CCND3 KIRREL3 UNC5CL NPY IGDCC4 SNAP91 CA5A PITPNM3 RALYL ZNF536 ZNF521 PFKFB1 C2CD2 DUSP29 SMIM17 GABBR1 IL20RB CA6 TMEM100 NKAIN1 TCEAL5 CCDC159 INHBE CARTPT LSP1 SMPD3 LY96 FAM178B HAL VILL NR4A2 TAGLN3 ITIH1 NIPAL2 GRM7 CAMK2N2 SMC1B DLK1 AMHR2 MAST1 BEGAIN NPPC DGKK LIN28B SCD5 PTHLH LMAN1L TCAF1 HTR3A LYSMD2 GJC2 BCO2 PRKAR2B PRRT1 CHAD SYP MCF2L2 LRRC4 C18orf54 HSD17B2 ELAVL3 ATRNL1 GCSAML FAM163A FAM124B SCARB1 FADS2 TMEM266 TCEAL7 APOBEC1 DIRAS1 TAF1C MROH6 ZNF275 SCN3A NRIP3 GNAT3 ZDBF2 ARHGAP20 DDX4 CAPN11 LRRC74A LRRC59 DUSP26 FRMD5 MYH6 GABRQ FOS PRLHR APOB DNAAF1 SPAG4 WNT6 KRT80 ZFR2 SH2D5 FAIM2 UCHL1 ADARB2 KIF5A HAS1 FDXR RET VSNL1 PCYT1B H2AC8 CEP126 PAPSS2 ACHE CNGB3 SPEG AGER SLCO5A1 PITX3 GSTM3 PLPPR2 PARVB EPS8L3 PTPRN ADIG CAPN3 SHC3 ADCYAP1R1 CSF3R TPPP2 CNIH2 UNC5A SLC7A14 ST6GALNAC1 GLRB CYP17A1 VIP DGKI UPK3A SYT8 HAP1 CCNP TMEM132C RASGEF1A ABCA6 AXDND1 SLC30A8 TH FGF21 CRB1 L3MBTL1 PZP APOA1 LEPR ATF5 C16orf78 GADL1 HMGCS2 MYF5 FGFR3 NR5A2 ARRB2 P2RX3 ABCA4 SCUBE1 TMEM89 NEGR1 INKA2 GDAP1L1 SLC14A1 CPB1 ABHD15 DLG4 RUNDC3A UMODL1 NKD1 FAM221B FTCD USP36 DLEC1 TM7SF2 C1QL3 SHC4 CPAMD8 CRTAM ATP8A2 AKR1B1 PPEF1 SOX15 SPSB4 CXCL8 KCNJ5 TEKT5 WNT5A SOAT1 THEM5 HDC HTR5A PPM1E ZNF703 UCP1 STAR MYMK GPR19 ALX1 NR4A3 TMEM130 EML6 BTNL9 PCARE SNTG1 NR0B2 HSDL2 CFD IGF2BP3 HOPX SLC29A4 ST6GALNAC5 HTR4 LHFPL4 CCL1 ADGRF3 SYT5 UHRF1 ATP1A3 AGPAT4 CELSR3 GRIN2C ANKS1B GATA6 VWA2 CFAP73 FREM3 KLB ARHGDIG BMERB1 CBS SPINT3 HS6ST3 UCP3 CIDEA INHBB ARC REEP6 CD68 SLC9C1 CHGB CNPY1 CEP295NL MGARP TMEM108 MYOC APOBEC3C CADM3 IL23R SPMAP2 SULT2A1 DLX4 TULP2 TMEM102 ESR2 CASP12 NFE2 MSI1 TMEM198 LDLR SOST JMJD6 AMH STK31 KBTBD13 CELF4 DDR2 KCNK9 KLHL4 PLIN1 GPR3 SLC7A4 INS LGALS4 C11orf42 F13A1 FADS3 CHN1 C17orf107 TMEM229A RAB40A IL22RA1 CBX4 SIMC1 PDIA5 NRG4 DMD TSPAN18 TGFBR3L HSD17B6 RIMS1 MFRP HIF3A TMEM151A ASIC4 VTN SPAG17 SULT1E1 PHF21B ASPH INA ADM5 TMEM179 ST8SIA1 NEU4 PLEKHG4 SLC6A9 DSCAML1 PHOX2B SPMIP11 ZDHHC22 NSG2 DCLK1 KCNN2 ANGPTL4 SLC1A3 ZCCHC12 SLC22A14 FETUB RBM44 FOLH1 PTPN5 SPOCK3 OBSL1 CFAP100 MAP3K15 LRRC18 ATP2B4 GOLGA7B CCDC170 KCNAB3 KCNK2 SLC7A11 ACBD4 CD163 MINAR1 GAP43 HPX LRRC4B OR10AD1 TPRG1 SCN8A ADGRF4 KCNC2 CCL13 GPHA2 KSR1 AIRE LONRF2 WNT4 CCDC62 FAM163B DKK1 CCDC175 INHA MYH15 INSM1 IGSF1 ATCAY CREB3L3 CPLX2 EPSTI1 CYP11B1 HSF4 GTSF1 PCSK1 DPP10 RASAL1 ARHGAP36 PLD6 ERMAP CCNA1 SV2C UNC13D DNAH6 EEF1A2 ENO2 RASGRP2 ST6GALNAC2 DBH CHGA PRRG3 NCAM2 CDK3 TFR2 JAZF1 WNT11 FAM124A COL15A1 VNN1 ZFP92 WDR88 HTR1E KCNK5 GABRP KCNH4 DCT ASTN1 PATL2 LRRC3 CARD9 LY6K RXRG IGF2BP1 CYP3A5 OPRL1 KRABD1 DNAH11 UNC5C SSTR2 LAG3 ITPKA PLG GPC2 DYNC1I1 H2BC18 HPSE2 SLC18A1 DQX1 GRK5 CAPN12 MPIG6B SLC13A5 LKAAEAR1 USH1G TDRD15 ELOVL3 CHRNB4 VSTM2L ABCB11 NALCN SLC9B1 HCN2 CLVS2 APOA5 ADAMTSL4 EP400 G0S2 F7 LRRC15 TSGA10IP MEGF11 B3GNT3 SLC35D3 FADS1 GPR82 RORB TAFA4 APOC3 EBF3 PENK ST3GAL5 AADAC CYP27A1 PRSS21 DNAH17 PKHD1L1 CABP7 NPFFR2 CBARP NTN3 SFTPB GSTA5 ZNF331 CCL16 ALOX15B ASPHD1 SYN2 CYP26A1 TMEM145 SCG3 ARK2C TIMD4 CHST8 ADAMTS6 ZNF169 C14orf180 GPR158 NR4A1 CNTN1 PTPRR LY6G6C TLX2 PHACTR2 SEZ6L2 TNR FRRS1L SHH GUCY2D LRRC2 TBX3 GNG4 SPRED3 ABCC3 VEGFD WHRN PEG10 EPHA8 EFHB ME1 TTLL13 DGAT2 CARMIL3 ASB5 SLC10A4 HHATL PDE6G RTBDN MAB21L2 CORIN COLEC10 SLC7A1 GLT1D1 ZDHHC19 FCER1G TRAF5 SERPINA4 TSHZ2 SEC14L3 UCMA FABP4 WNT7B TNNI3 CHRNA10 CYP11A1 DUOX1 SIRAL2 NAP1L5 DLGAP1 CCDC136 KHDRBS2 PLPPR3 TMEM52 ARHGEF6 CHST1 EBF2 CYP3A43 CATSPERQ KCNH7 HAPLN4 COL17A1 PLXNB3 CCDC3 FOSL1 ITGA2B HAND2 USP35 PLAGL1 DIRAS2 ASB4 SLCO6A1 ZNF75D WNT2 ART1 CTNND2 MASP1 AJM1 FNDC4 BTNL8 CHRNA3 MAJIN PLIN3 MAMDC4 CHRNA2 ENTPD2 APOE DES PABIR3 SEC14L5 SRMS TOX2 MYLK3 B3GNT7 FAM162B CPO GPR17 TMEM163 C11orf65 PYY SOAT2

Column: 13238_2020_740_MOESM2_ESM.xlsx-Heart-Gene_Symbol
Caption: Supplementary material 2 (XLSX 1913 kb)
Genes (223): COA8 PLIN3 PTPN6 AQP7 HPGDS NQO2 TRIM7 GUK1 RSRP1 STYXL1 RPL3L EPS8L3 NCMAP ITGAD TMT1A C16orf86 SIGLEC1 EIF4EBP1 MRPL54 KLHL40 MSR1 MUSK PLCXD3 MEI4 SPATA22 PASK TIMD4 RDH13 GRTP1 WNT11 SLC26A7 MRC1 CLN3 NODAL IL20RB TREM2 SERINC2 PPDPFL UCKL1 HSF1 JAG2 CKB AIF1 NINJ1 ANKRD37 SSUH2 LRRC52 ADGRE1 PPP1R12C HSF5 IGFBPL1 SLC37A2 COMP SPI1 PLA2G5 ARMS2 SULF2 ITGAM EIF3F CD177 KHDRBS2 LILRB5 HCN2 GATA2 ICA1 ZNF878 FN3K RIBC1 DOK2 FCAR BAG1 IMMP2L CSF3R CPM PTHLH C1QC RPS6KA1 ART5 YBX3 PAMR1 DYNLT1 OTULINL BDNF ST20-MTHFS RHOD ADGRF4 TNFSF8 SNF8 ALOX5AP ANKRD39 NOTUM BBC3 CSF1R GTSF1 CCL24 CPT1B CEP131 KIZ PLAT SPTBN5 FOLR2 OSBPL10 PTGS1 NKX2-6 CDT1 PLPPR3 CD4 STAB1 ITGB2 ACP5 IGFBP1 FCN3 DACT2 PLA2G2A SLC7A5 MAP3K6 EVPL NNMT AMH SHCBP1 RAB44 TMIGD3 MCOLN3 ST3GAL3 WAS C14orf180 LPXN CD244 SMIM5 CD163 SLC7A8 TREM1 F13A1 FGFR3 OSGIN1 OLFM4 HLA-DQA1 FCGR2A MS4A7 PRIM2 UCP2 JCHAIN CD86 PHLDA2 DBNDD2 LYPD1 RAB42 AOPEP CSDC2 TREML1 C19orf47 CDKN1A CD80 PNLIPRP1 KCNK1 NCF4 VSIG4 IRX2 HLA-DPB1 NOP53 SLC19A2 CD48 LYVE1 PACRG GUCD1 MTMR14 CD79B YBX1 TSPOAP1 SLC29A1 PRKCQ CARD9 CD33 MPEG1 MGAT5B NFAM1 SCARF1 FCGR1A BNIP3 S100A8 MTSS2 SETD4 CD209 PAQR5 SCNN1A CCL13 DNAJB1 C1QB MS4A4A FGF21 TMC6 NT5E CHST9 ARHGAP30 ZNF511 SORCS2 CRB1 CHRNA10 SLC25A34 GPR146 CAPN11 NHERF4 IMPA2 ADAP2 CLCNKB ATP2A3 STARD10 MMP9 HCLS1 ME3 KCNK4 CRISP3 CYTH4 CDH18 P2RY6 BSG SLC25A20 ADAMTSL5 CDHR3 ACADVL ULK1 LOXL4 PSMG4

Column: 13238_2020_740_MOESM2_ESM.xlsx-Heart-Gene
Caption: Supplementary material 2 (XLSX 1913 kb)
Genes (215): MSR1 MCOLN3 PASK CRISP3 AIF1 MRC1 BSG ADAMTSL5 GTSF1 CSF1R MMP9 PAMR1 ST20-MTHFS NCF4 HSF5 PLIN3 CRB1 ME3 CSDC2 RDH13 RPL3L TRIM7 SCARF1 VSIG4 SULF2 IGFBP1 IMPA2 CDT1 KCNK4 BBC3 CCL24 CD163 DACT2 JAG2 RHOD ALOX5AP PPDPFL TMT1A GUCD1 CHST9 HCN2 PNLIPRP1 CPM MTSS2 CD80 CCL13 PAQR5 SIGLEC1 CD86 NCMAP SORCS2 RAB44 ACP5 PLA2G5 SPTBN5 WNT11 NOP53 EIF4EBP1 UCP2 GRTP1 F13A1 ZNF511 ADGRE1 PRKCQ CD33 NOTUM PLAT MPEG1 LYVE1 PPP1R12C OSBPL10 PSMG4 SMIM5 MRPL54 COMP BDNF TNFSF8 NHERF4 KCNK1 ITGB2 CDKN1A MTMR14 SETD4 AMH TREML1 P2RY6 SLC25A20 KHDRBS2 PHLDA2 BAG1 IMMP2L CHRNA10 S100A8 LYPD1 NINJ1 LOXL4 CDHR3 RIBC1 EVPL RPS2 EPS8L3 TIMD4 ADGRF4 SLC37A2 BNIP3 MS4A4A PRIM2 ARMS2 LRRC52 MUSK C16orf86 DBNDD2 MS4A7 STARD10 C1QC ST3GAL3 SLC7A8 CSF3R SLC7A5 FCGR2B ARHGAP30 ANKRD37 FCN3 TMIGD3 NODAL PLCXD3 FGF21 WAS DOK2 ANKRD39 TSPOAP1 AOPEP CLCNKB OSGIN1 MEI4 ICA1 ATP2A3 SLC26A7 CD79B FGFR3 MGAT5B PLA2G2A CEP131 ITGAM CD48 ACADVL COA8 TREM1 ART5 SCNN1A HCLS1 YBX3 HSF1 OLFM4 CLN3 GPR146 ITGAD JCHAIN YBX1 IGFBPL1 C14orf180 NNMT FCGR1A SPI1 PTHLH STYXL1 IL20RB PLPPR3 RPS6KA1 ADAP2 PACRG KIZ ULK1 NQO2 NT5E SLC19A2 C19orf47 CAPN11 CYTH4 KLHL40 SPATA24 OTULINL FCAR HPGDS EIF3F IRX2 RSRP1 LPXN ZNF878 NFAM1 PTGS1 NKX2-6 TREM2 TMC6 DYNLT1 GATA2 SERINC2 SPATA22 CD4 SLC25A34 HLA-DPB1 UCKL1 FN3K C1QB CKB CD244 CARD9 SSUH2 SLC29A1 CPT1B FOLR2 SNF8 MAP3K6 STAB1 CDH18

Column: 13238_2020_740_MOESM2_ESM.xlsx-Liver-Gene_Symbol
Caption: Supplementary material 2 (XLSX 1913 kb)
Genes (323): PLA2G2A SHISA4 VIPR1 SYNGR4 LRRC31 PIDD1 NOXA1 APCDD1 TEX11 GTSE1 MMP7 HERC5 DCT SLC22A8 SLC25A22 WNT5B KCNJ6 TEX22 PABPC5 MOGAT3 TRPM3 RXFP1 MAGIX RDH13 HDC AHCY PDE6G SMIM31 PTGER3 OSM NRTN HSPH1 CD14 DYNLT2B DLK1 ELAPOR1 LCN2 RPRML HLA-DQA1 SPMIP3 COXFA4L2 ATP8B3 CD177 SPATA22 PARD6A ADAMTS13 RILP CARD14 TREML4 EMX1 ANGPTL6 GOT1 SMPDL3A SPTBN4 DNAJB1 B3GNT7 BSPRY TSPAN32 APOE RRH LHX2 SULT1B1 SAT2 SMLR1 GPAT4 BAMBI ACBD4 ST3GAL4 GGT6 EPCAM TIMM10 ITIH3 IGFBP1 SLC9B2 MFSD2B CLRN3 DDIT3 C8G CHRNA10 ARHGEF16 SEZ6L2 NUBP2 MCRIP2 FAM20A DNLZ COLEC11 NTF3 TMEM108 MDK EPOR MAJIN CRYBA2 HINT2 ANKRD9 FGF23 DND1 SYSRN BATF2 ACOD1 MAB21L4 NOP16 CREB3L3 DLG3 URAD CYP4X1 PLAAT2 GCHFR HPD CTSL AK1 ACER1 GABARAPL1 HNF4G GLYCTK FPGS GATA5 TSPAN12 IVL ASIP HIGD2B ASPHD1 TMEM82 CLDN3 CBLN4 TRIM50 SRL MEIG1 ATAD3C TMEM61 SLC34A3 KCNK4 NLRP6 TSPO2 SUGCT CPT1A SDSL PLD6 CASP12 RRS1 RSRP1 SERPING1 RADX ANKRD37 CLIC3 EBPL CLEC11A NUPR1 SLC27A2 OPRPN TMEM52 C4BPA PHLDA2 MEAK7 CRP AADAC JMJD4 EPHX3 COMP TM4SF5 ZCWPW1 GABBR2 C4BPB TCF21 SLC25A29 EGF MYL7 C9 MTSS2 GIPC1 CDT1 FGB C6 TMPRSS3 RASD1 IGSF8 ULK4 APRT OCIAD2 FREM3 KLHDC8A SLCO4A1 AAMDC PPFIA3 AIFM2 TOMM40 CYB5R2 RNF212B MRPL54 SDR9C7 PAQR5 FAM162B TNFRSF10D FEV SRD5A1 IGFBP3 FOXA3 SLC25A47 TP53I13 DPEP3 SLC6A11 A1BG ENKUR CD320 MFAP3L PTPRH APOA4 CYP4F8 BAIAP2L1 SLC12A1 CHRDL2 BST2 MX1 JMJD6 CD33 SHD KPNA7 UNC5CL CFAP251 TMEM171 POR PROC RGL3 CYP2E1 MT1B SRARP PLA2G5 SLC27A6 LRRTM3 PMM1 TRMT61A RSPO2 SCNN1A BLVRB ODAD1 FRMD1 RNF212 ENPP5 ALLC FAM227B IL1R2 MEIOB LBP SECTM1 BAG3 VNN1 GCAT CTCFL IGFBP2 PKDREJ AQP4 GTSF1 APOA5 MPC1 SLC27A5 GZMA ENKD1 COL26A1 FADS3 ZNF311 NMRK2 PLEK2 PEMT MCM5 TTC38 GATA1 RRP7A SYCE3 TOX3 FGA GOLT1A APOF TMPRSS9 IFI6 PIF1 ADARB2 OLFM2 ENPP7 DCAF12L2 IMPA2 GPR160 CERKL RDH5 FGL1 NAXD CHKA GIMD1 NDUFAF4 HGF ACAA1 HSF2BP SAPCD2 ABCA4 SALL4 LEPR POMC C20orf96 MEP1A SLC44A3 EFNA3 FGG PANK1 PTK6 HLA-DRB1 ACP5 ELF3 DAZL YBEY CPT2 CGA FBP2 DNAJC12 CAPN11 PHGDH ABHD10 TRABD2A LGALS4 BGN MFSD2A PTN PCDHB14 SMPD3 ATP1B1 LRG1

Column: 13238_2020_740_MOESM2_ESM.xlsx-Liver-Gene
Caption: Supplementary material 2 (XLSX 1913 kb)
Genes (312): PPFIA3 JMJD6 MAJIN CPT2 SHC2 VNN1 CBLN4 COMP LRRC31 PARD6A BAMBI GIMD1 SLC25A29 TMEM52 IGFBP3 APOA5 COLEC11 TMPRSS3 SLC9B2 ABCA4 MX1 CYP2E1 ABHD10 CD14 TMPRSS9 SLC25A47 CD33 DCT SLC25A22 MEIOB LHX2 TSPAN32 HNF4G SLC44A3 NUBP2 C6 FAM162B NOXA1 MFSD2A IFI6 SCNN1A CGA PTGER3 TMEM171 EPHX3 RGL3 SALL4 MFSD2B TMEM61 TSPO2 MOGAT3 NLRP6 NUPR1 TM4SF5 OLFM2 ALLC RADX AIFM2 ENKD1 MCM5 GOLT1A RPRML EMX1 SULT1B1 HERC5 ENPP7 MRPL54 TIMM10 TP53I13 SRD5A1 ACER1 YBEY EPCAM LGALS4 OPRPN PCDHB14 PTPRH IGFBP2 LCN2 FADS3 FAM20A SMLR1 CREB3L3 SDSL PLEK2 FBP2 OSM DLK1 ANKRD9 EGF MEP1A GABBR2 HPD RRH ACP5 KRABD1 PAQR5 SUGCT GATA1 FGG DLG3 TOMM40 POMC GPAT4 COL26A1 ULK4 PROC APRT EPOR SPMIP3 DDIT3 CYP4X1 VIPR1 KCNK4 SERPING1 SMPD3 KLHDC8A ACAA1 SHD SLC12A1 GLYCTK SECTM1 GTSF1 CHRDL2 CLIC3 APCDD1 UNC5CL DPEP3 AQP4 ENKUR JMJD4 ACBD4 RXFP1 ASIP HGF IGSF8 MEAK7 TRPM3 SYNGR4 RRS1 C9 TEX22 RNF212B DNLZ GTSE1 MMP7 SLC22A8 ARHGEF16 NAXD C4BPA IMPA2 MDK GCHFR APOE GCAT BGN SAT2 BAG3 PABPC5 C8G GATA5 SEZ6L2 POR KCNJ6 CYP4F8 NDUFAF4 LEPR CTCFL SLC34A3 AAMDC PHLDA2 SLC6A11 RRP7A CPT1A TMEM82 HSPH1 SDR9C7 EFNA3 NRTN FREM3 ADAMTS13 FGF23 ITIH3 TOX3 IGFBP1 FAM227B MTSS2 GPR160 DAZL AADAC CRYBA2 IVL CHRNA10 MCRIP2 TTC38 PTN TSPAN12 AK1 MFAP3L SYCE3 SHISA4 SLC27A2 C20orf96 TCF21 ELAPOR1 SLC27A5 HSF2BP EBPL APOF MYL7 PEMT FEV GIPC1 GOT1 CYB5R2 ZNF311 ENPP5 FPGS CAPN11 NMRK2 ATP8B3 PTK6 AHCY CLDN3 GGT6 CRP SLC27A6 FGA MAGIX RILP RASD1 BAIAP2L1 PANK1 DNAJC12 PHGDH CASP12 CCDC13 LRG1 GZMA ANGPTL6 RDH13 CERKL DND1 LRRTM3 KPNA7 CLEC11A RSPO2 TEX11 PLA2G2A NOP16 ST3GAL4 BSPRY ASPHD1 ACOD1 PLAAT2 PLD6 CDT1 ATP1B1 APOA4 SPTBN4 FOXA3 ODAD1 RNF212 CHKA COXFA4L2 OCIAD2 BLVRB TREML4 HDC CLRN3 RDH5 ANKRD37 SPATA22 LBP FRMD1 PIDD1 TMEM108 CARD14 PDE6G BST2 SLCO4A1 RSRP1 BATF2 PIF1 WNT5B C4BPB PMM1 ZCWPW1 URAD HINT2 MEIG1 ADARB2 FGB SMPDL3A SAPCD2 PLA2G5 CD320 SMIM31 SRL NTF3 B3GNT7 CFAP251 MAB21L4 PKDREJ TRMT61A DCAF12L2 FGL1 SRARP ELF3 MPC1 IL1R2 TRABD2A
